Paper: PMC4695224
Gene lists read by software from the paper's tables and supplementary files (Rummagene). Names were converted to human gene symbols, whatever the organism studied; row order is not kept.

Column: v1.xml-Table_1-Assay_sample_sets_tested; v1.xml-Table_2-Gene
Genes (28): CYP1A2, CYP2B6, CYP4F2, UGT2B17, SLCO1B1, TPMT, CYP2C19, CYP2E1, CYP2C8, UGT1A1, CYP2A6, GSTT1, SLCO2B1, VKORC1, CYP2C9, NAT2, GSTP1, CYP1A1, CYP3A4, DPYD, NAT1, CYP3A5, UGT2B15, CYP2D6, UGT2B7, SLC22A2, SLC15A2, GSTM1
